Paper: PMC6597568
Source: Rummagene, which extracts columns of genes from supplementary tables. Genes are given as human symbols even where the study used another organism, and not in the table's order.

Column: 41467_2019_10643_MOESM9_ESM.xlsx-Fig_5a-Unnamed_2
Caption: mice unless otherwise indicated. Error bars represent s.e.m. Source data are provided as a **Source Data**  Source Data
Genes (57): ENPP1 RGS16 ALDH1A3 PMAIP1 SLC20A1 SIAH2 CNN1 ALDH1A2 ENTPD7 IER3 MAFF NES LIF CD40 ASS1 FSTL3 EGR2 TNFAIP3 RUNX1 ITGA5 MYO1D FLT1 SERP1 ITGB3 CREB3L2 SOCS2 SERPINE1 PRG4 NFIL3 CCN2 LRRFIP1 GFPT2 BHLHE40 TNC WNT11 IL11 JUNB HCK TFPI2 ABCB1 PVR GMPPB MEOX1 ARG1 KCTD11 CMKLR1 DUSP5 GPR84 TGFBR1 PDGFA TNFRSF12A PMEPA1 SLC41A2 DUSP6 IL6 IER2 PLAUR

Column: 41467_2019_10643_MOESM9_ESM.xlsx-Fig_5a-Unnamed_3
Caption: mice unless otherwise indicated. Error bars represent s.e.m. Source data are provided as a **Source Data**  Source Data
Genes (55): ABCB1 NFIL3 SLC41A2 MYO1D CMKLR1 CCN2 ENPP1 LIF ALDH1A2 PRG4 IL6 SERP1 CD40 ALDH1A3 SIAH2 SLC20A1 KCTD11 GPR84 GFPT2 PDGFA MAFF GMPPB NES ASS1 EGR2 IL11 CNN1 RUNX1 DUSP5 FSTL3 SERPINE1 JUNB FLT1 IER2 SOCS2 PLAUR TNFAIP3 TGFBR1 ITGB3 DUSP6 WNT11 MEOX1 TNC LRRFIP1 PVR PMAIP1 TFPI2 ITGA5 TNFRSF12A RGS16 IER3 CREB3L2 ENTPD7 HCK ARG1

Column: 41467_2019_10643_MOESM9_ESM.xlsx-Supplm_Fig_10d-Unnamed_2
Caption: mice unless otherwise indicated. Error bars represent s.e.m. Source data are provided as a **Source Data**  Source Data
Genes (140): COL6A2 SERPINA3 MMP25 LAMA5 IGFBP5 GSTO1 CLEC5A SERPINH1 EMILIN1 IL6 MFAP5 C1QB CCN2 ITGB1 ITIH5 PLAT P3H1 LGALS8 CLEC4A LOXL2 COL8A1 CXCL6 ANXA5 MATN3 CLEC12A FBN1 PRG4 EMILIN2 POSTN IL11 LAMA1 FRZB TIMP1 SERPINF2 PLOD2 CLEC1A GPC4 MMP12 SPP1 ADAMTS14 ITGA6 PLAU CCL13 S100A6 BGN FBN2 ADAM19 HSD17B12 CTSH ADAMTS1 CCN4 P4HA2 SCUBE1 ECM1 COL4A2 WNT11 TNF CXCL10 EFEMP1 CLEC6A FAM20C LAMB1 ADAMTS5 MMP10 P3H3 COLEC12 HSPG2 SPN ADAM17 CCN1 TGM1 LGALS3 MDK TGFB3 ZP1 LIF CSF1 CCDC80 FLRT2 SERPINE1 TNFSF4 TNC IGFBP3 TFPI2 MMP2 SNCA ANXA2 COL7A1 ADAMTS4 PXDN S100A4 COL6A1 CTSE CCL11 COL18A1 SERPINB8 FN1 CD109 HMCN1 SRPX2 LGALS1 PDGFA PLOD3 ADAM15 TFF3 COL5A2 FSTL1 MMP11 C1QA LGALS9 BMP4 THBS1 CCL7 SULF1 ANXA3 PLXND1 ADAMTS8 EFEMP2 COL4A1 COL26A1 C1QC COL5A1 ADAM8 ADAMTSL2 PARM1 LMAN1 IL16 COL5A3 A2M CXCL1 CTSK CTSS ADAM10 FSTL3 CRTAP ANXA1 MEGF6 TGFBI CRELD2 COL3A1

Column: 41467_2019_10643_MOESM9_ESM.xlsx-Supplm_Fig_10d-Unnamed_3
Caption: mice unless otherwise indicated. Error bars represent s.e.m. Source data are provided as a **Source Data**  Source Data
Genes (136): HSD17B12 MMP11 CXCL10 ECM1 CXCL1 COL5A3 ANXA5 LGALS1 IL16 SULF1 PLAT C1QA EFEMP2 ADAMTSL2 CLEC5A MMP12 ITGB1 CLEC1A GSTO1 EMILIN2 HMCN1 COL5A1 THBS1 CTSH ADAM10 CD109 ADAMTS5 FBN1 FRZB LAMA5 CCL7 C1QB TGM1 ANXA3 ADAM8 TGFBI SERPINF2 CTSK CCN1 BGN MMP10 ITIH5 S100A4 SRPX2 COL18A1 FSTL3 SNCA PLOD2 POSTN PLOD3 LAMA1 CTSE PRG4 PDGFA TNF FBN2 TGFB3 ANXA1 PLXND1 CTSS LIF GPC4 TNC ADAMTS8 LOXL2 MFAP5 MMP2 C1QC LMAN1 HSPG2 MDK TFF3 TFPI2 COL7A1 ADAMTS4 ANXA2 LGALS9 FLRT2 TNFSF4 IGFBP5 WNT11 COL6A1 PLAU CRTAP IL11 MATN3 SCUBE1 S100A6 IL6 ADAMTS1 LAMB1 P4HA2 LGALS3 A2M COL4A2 PXDN COLEC12 SPN SERPINH1 COL4A1 CCN2 CCL11 EFEMP1 FN1 EMILIN1 COL8A1 FAM20C MMP25 ITGA6 BMP4 SERPINE1 TIMP1 SERPINB8 ADAM15 SERPINA3 ADAM17 CRELD2 COL6A2 ADAM19 COL5A2 CXCL6 COL3A1 CCL13 SPP1 ADAMTS14 CCDC80 CSF1 LGALS8 IGFBP3 MEGF6 CLEC12A ZP1 FSTL1 CLEC4A CCN4 CLEC6A

Column: 41467_2019_10643_MOESM9_ESM.xlsx-Supplm_Fig_10e-Unnamed_2; 41467_2019_10643_MOESM9_ESM.xlsx-Supplm_Fig_10e-Unnamed_3
Caption: mice unless otherwise indicated. Error bars represent s.e.m. Source data are provided as a **Source Data**  Source Data
Genes (55): TGM1 ADAMTS14 FBN2 CCL11 COL6A2 FN1 ADAMTS5 TIMP1 CLEC5A CCL13 ANXA3 IGFBP5 P4HA2 ANXA1 ADAM19 MATN3 CXCL10 PLOD2 COL7A1 LOXL2 CCN2 POSTN IL11 ADAMTS8 TNC LGALS1 THBS1 TNFSF4 SERPINE1 ADAM10 EMILIN1 MEGF6 CCN1 CLEC1A PRG4 ADAMTSL2 HMCN1 FSTL3 SCUBE1 TGFB3 CLEC12A PLAU SPP1 MMP25 PLXND1 BGN CD109 LGALS9 HSPG2 CTSE MMP10 COL8A1 CCL7 TGFBI FBN1
